Paper: PMC7145443 (part 1 of 2)
Gene lists read by software from the paper's tables and supplementary files (Rummagene). Names were converted to human gene symbols, whatever the organism studied; row order is not kept.

Column: EMS85881-supplement-Supplementary_Tables_1_26.xlsx-Table_S1-Unnamed_8
Caption: We found associations for 438 discrete genomic regions (Figure 1, **Supplementary Table 1**)
Genes (389): RGR, DCTN1, NOG, ADCY5, DPEP3, ASAP1, SLC24A2, MYO5B, LBH, SETMAR, WNT10A, BEND4, PCBP3, REV3L, PDK4, NT5DC1, GRIK1, BCAS3, NEDD4, TOX, RRAS2, ADTRP, COBL, PIK3R4, KLHDC8A, ADD3, ACSS1, KIRREL1, BCL11A, SDC2, API5, KSR2, ANKRD1, AKAP6, L3MBTL4, KLF12, PEAK1, DDX3X, ZNF462, IFRD1, TRAM1, GPHB5, TDRD9, FBXO7, GNB3, ZGPAT, RBFOX1, NPC2, FST, ROBO1, NKX2-2, PDLIM2, BIRC6, ST18, DNAJC13, VAV3, XPO6, LRRC4C, GRIN2A, DLG2, BAHD1, ZFHX3, HMGN5, ITPR2, AUTS2, ZMAT4, MAP3K1, STK35, SLC39A8, HCN1, TSHZ3, CDRT15, GLIS1, SCRG1, SMG1, PHF21A, FAR2, PCDHA1, CTNND2, CREB3L2, NIN, RBX1, THRB, MTHFD1L, ANO8, FAM76B, TDRD7, TCF7L2, SLC6A13, HIVEP3, FAT3, ADGRL3, SUSD5, RBMS3, CLVS2, SNAP91, FRMPD2, APOE, SOX7, C6, TKTL1, SLC8A1, PDE11A, NBEA, ZFP2, GRM3, CSNK1G3, CDH2, HRG, SYT14, TENM3, TBL1X, EXD2, DCN, PROX1, SIX3, PRRX2, PHACTR3, YIPF5, GCKR, ZNF281, ZNF521, ARMS2, RPGRIP1, NTM, DRD1, CRYGN, ZZEF1, UTRN, PTPN5, TENT5A, PRL, GRIN2B, MAGI1, CLU, BARHL2, MMP2, AGR3, GMPR2, ITPKB, TMEM98, MCM2, PCDH9, SLC45A4, MMP16, WNT7B, STON1-GTF2A1L, YBX3, TCL1B, DYNLRB2, OCA2, EXOC6, DENND5B, PHRF1, CABP5, RAD51, SHISA6, RBMS1, CTBP2, PPP4R2, BICRAL, RERE, CNTNAP5, ZBTB38, ZMAT3, EFEMP1, GNGT2, RNLS, NRIP1, LAMA2, NFIA, SGK1, EMB, GALNT15, RDH10, ULK4, ATM, POT1, PIAS4, LIN37, DLC1, COL5A1, MOB2, NFIX, CHRNB1, LRRC38, VIPR2, TCTA, CWC27, FLT1, ZBTB7B, EPHB2, BCOR, PLA2G6, AXIN2, PKD1L1, DDX53, CNGB3, ERC2, GLIS3, LATS2, DLK1, RCN1, LOXL1, ARID5B, SNTB1, CAMK2N1, AP5B1, PHF19, SPPL2A, SLC4A11, ADAMTSL1, SOX2, SMAD6, PCDH18, GABRB3, MRPS21, ARID2, CDK12, ADCY2, SH3YL1, BMP4, MEX3B, TSPAN10, TGFBR1, HAT1, PLAG1, NCK1, EEPD1, POU6F2, KCNQ5, EBF1, KIF3A, GPD2, TLL1, KAZALD1, ERG, VCL, SUV39H1, UBQLN1, THBS4, IFT54, MBD5, PPARGC1A, ARHGAP32, UTP14A, RRP1B, PRSS56, PZP, TRPM1, LCORL, PCLO, MFSD2A, COL4A3, RASGRF1, RGMA, SPPL3, TSC22D2, TOR1AIP1, IGF1, CTNNA2, TMEM119, OTX2, GPX7, CD47, NTN4, PRRX1, ANK3, EIF2S2, MAD2L1, FBN3, TFAP2B, RORA, SIX1, ZP4, TCF4, GLI3, UBE2R2, FBN2, NBEAL2, SLC6A1, WWOX, NUFIP1, GPC6, IGF1R, GRAMD1B, INTS11, KCNMA1, CADM2, SMIM21, APH1B, CMC1, KCNA4, GJD2, BICC1, TYRP1, ZNF366, PI15, DACH1, ADAMTS20, ANKRD9, RORB, MICU1, LRFN5, MAPT, FHIT, PLCZ1, CCND1, DAGLA, CD55, C1GALT1, TMEM161B, CALN1, QSOX2, ZNF140, SPI1, DSCAM, RELT, TAFA4, CDKN1B, PTBP1, TCF19, SCN2A, PAPPA2, UBE2I, CCNC, FNDC3B, LMO4, CABP2, KATNAL1, TTC8, HAPLN4, RIMBP2, EVC, PALM2AKAP2, TJP2, GRIA4, SLC16A1, ZKSCAN8, CPSF2, TCP11L2, RASSF2, GUF1, RGS3, RBBP7, EPB41L4A, ABHD6, DSCAML1, ATP6V1E2, IGSF11, ADAMTS9, PTPRF, HHIP, ABCA4, KCNA1, FBN1, TMEM72, FAM13A, ST3GAL4, HDGF, MAGI2, NFATC1, PTPRR, MAMLD1, HS6ST3, SLC4A4, ZIC3, KPNA2, LRRFIP2, ZIC5, ZHX3, PPIP5K2, ASCC2, ST8SIA1, TEX11, AFF1, BMP2, MAD1L1, BMP3, MVB12B, SLC14A2, CACNA1D, KLHL29, DDX5, LY86, ZNF404, RCBTB1, CNDP2, CREB1

Column: EMS85881-supplement-Supplementary_Tables_1_26.xlsx-Table_S4-Gene
Caption: We found associations for 438 discrete genomic regions (Figure 1, **Supplementary Table 1**)
Genes (47): AXIN2, TENM3, PITX3, LTBP2, MFRP, TCF4, WNT10A, COL4A3, RALY, BLOC1S1, GPR143, LCAT, LOXL1, CWC27, MCHR2, TCF7L2, PAX6, RGR, VSX1, TMEM98, SLC39A5, ARMS2, OCA2, FBN1, NFATC3, VSX2, SLC39A8, CHMP4B, DRD1, ADAMTSL4, FBN2, DAG1, FNDC3B, TDRD7, MAF, RHOA, TSPAN10, POU6F2, ITGA7, SLC4A11, LAMA2, LRMDA, TRPM1, TYRP1, WNT7B, DCN, IFT54

Column: EMS85881-supplement-Supplementary_Tables_1_26.xlsx-Table_S5-Gene
Caption: We found associations for 438 discrete genomic regions (Figure 1, **Supplementary Table 1**)
Genes (8): SLC4A11, ADAMTS9, TCF4, DCN, LTBP2, VSX1, FNDC3B, LCAT

Column: EMS85881-supplement-Supplementary_Tables_1_26.xlsx-Table_S6-Gene
Caption: We found associations for 438 discrete genomic regions (Figure 1, **Supplementary Table 1**)
Genes (11): ADAMTSL4, PITX3, COL4A3, PAX6, FBN1, MAF, PXDN, LTBP2, KIF14, CHMP4B, TDRD7

Column: EMS85881-supplement-Supplementary_Tables_1_26.xlsx-Table_S7-Gene
Caption: We found associations for 438 discrete genomic regions (Figure 1, **Supplementary Table 1**)
Genes (13): SMOC1, SOX2, TFAP2A, MFRP, RARB, VSX2, TMEM98, BCOR, TENM3, OTX2, SIX3, PRSS56, BMP4

Column: EMS85881-supplement-Supplementary_Tables_1_26.xlsx-Table_S8-Gene
Caption: We found associations for 438 discrete genomic regions (Figure 1, **Supplementary Table 1**)
Genes (29): PRPF6, RP1L1, CWC27, RPGRIP1, RGR, TRPM1, CCND1, HTRA1, EFEMP1, TTC8, IFT54, PDE6G, ABCA4, CTNNB1, RCBTB1, FSCN2, FBN2, GRM6, RIMS1, MMP19, GNB3, CDHR1, SIX6, PRPF3, ARMS2, GUCY2D, SLC39A5, CABP4, ACO2

Column: EMS85881-supplement-Supplementary_Tables_1_26.xlsx-Table_S9-Gene
Caption: We found associations for 438 discrete genomic regions (Figure 1, **Supplementary Table 1**)
Genes (9): WNT3, TCF7L2, CAMK2N1, CTNNB1, RHOA, AXIN2, TCF4, NFATC3, WNT7B

Column: EMS85881-supplement-Supplementary_Tables_1_26.xlsx-Table_S10-Gene
Caption: We found associations for 438 discrete genomic regions (Figure 1, **Supplementary Table 1**)
Genes (13): KPNA2, SCN2A, CACNA1D, CABP2, KCNQ5, CABP5, DENND5B, PROX1, CNGB3, KCNA4, LRRC38, HCN1, KCNMA1

Column: EMS85881-supplement-Supplementary_Tables_1_26.xlsx-Table_S11-Gene
Caption: We found associations for 438 discrete genomic regions (Figure 1, **Supplementary Table 1**)
Genes (9): SLC38A1, GNB3, GRIN2A, GRIA4, GRIN2B, GRM6, GRIK1, GRM3, GNGT2

Column: EMS85881-supplement-Supplementary_Tables_1_26.xlsx-Table_S12-Gene
Caption: We found associations for 438 discrete genomic regions (Figure 1, **Supplementary Table 1**)
Genes (25): DDX3X, CTCF, MEF2C, KCNQ5, RNASEH2C, IGF1, NFIA, SETBP1, PRRX1, EPB41L1, AUTS2, ARID2, TRAIP, NFIX, TAF6, RPS6KA3, EED, ZEB2, MFSD2A, PGAP3, ST3GAL3, DYM, NAGA, ANK3, MBD5

Column: EMS85881-supplement-Supplementary_Tables_1_26.xlsx-Table_S13-Gene
Caption: We found associations for 438 discrete genomic regions (Figure 1, **Supplementary Table 1**)
Genes (9): MCHR2, TSPAN10, TYRP1, NBEA, ASAP1, MMP16, LRMDA, TBL1X, OCA2

Column: EMS85881-supplement-Supplementary_Tables_1_26.xlsx-Table_S14-Gene_Symbol
Caption: We found associations for 438 discrete genomic regions (Figure 1, **Supplementary Table 1**)
Genes (484): MAU2, GSDMA, USP2, ZNF140, MFHAS1, GNGT2, ZBTB4, EFNA1, GRM6, LRMDA, PTPN5, STARD3, C14orf39, EP300, DOCK9, HSD11B2, SUGP1, EXOC6, PPP1R18, XKR6, TIGD1, CDHR4, HLA-A, LACTBL1, SCAF11, H2AC4, H3C3, DYNC2I1, RBM12, ANTXR2, SEMA4G, OR6C70, PLEKHM1, PSME4, AGRP, TSSK6, NBEAL2, ITPKB, DSE, DENND5B, GNB3, MYBPC3, ZSCAN16, MRTFA, ANP32E, ERLIN1, FBN2, MAD1L1, TOMM40, APH1A, BAHCC1, DUS2, KIF9, ACAT1, CABP2, HIVEP3, CR2, SETDB2, TUBB, KCNJ5, EXD2, NFATC3, NPAT, HDGF, LHX4, GIN1, CREB3L2, SYTL2, CD47, MADD, PRSS56, TRAF1, RRP1B, ZSCAN12, GK2, HGS, CCDC32, LTBP3, FBN1, CHRNB1, CD34, GMEB2, RPP14, LINC02210-CRHR1, BBOF1, FCF1, OR2J2, BMP2, NIN, LRRC36, SMG1, RAB8B, BEGAIN, DCXR, FILIP1L, MTCH2, PTH1R, DPEP2, TFAP2A, COL6A2, TBX2, TJP2, PTPN6, ZBTB22, ACO2, MAP3K11, PDE5A, ZSCAN26, RPUSD2, BMP4, LRRC3C, CD63, SLC17A4, CHRND, ITGA7, MYRF, XPO7, ALPG, SNAP91, UBQLN1, NDUFB1, CCDC9, TOR1AIP1, TNFSF13, TMEM229B, NACA2, TMT1B, LRRC38, HELZ2, CLSTN3, WDR25, SREBF2, PLAG1, C16orf86, POM121L2, PSEN2, DIS3L2, FDFT1, RGR, XPO6, REV3L, HFE, OR14J1, CDHR1, SIX6, RD3L, CABP5, TFG, ZNF76, CCSER2, TAPBP, BTN2A2, WDR46, ZC2HC1C, TEF, ABTB1, CCDC137, BTN3A2, BTN3A1, RANGAP1, PRSS35, STH, SLC25A10, PCDHA11, SLC25A17, ARL16, TNFSF12, ADAMTS7, GMPR2, LNP1, MTMR3, KMT2A, B3GNT7, MAPT, PPP4R3B, ACP1, RFXANK, ARFRP1, CNGB3, AP3M1, EDC4, RASA2, CCDC90B, TMEM119, KNL1, SYT14, H3C12, MTMR4, TEX14, TMCO1, NRIP1, PVRIG, RTEL1, SMAD6, ADGRG7, WBP2NL, H4C3, CD68, ZNF354B, PILRA, OR2AE1, APOE, ZKSCAN4, PRMT7, SLC25A12, LTBP2, LBX1, PDE6G, CRTAP, PCDHB7, DCTN1, NKAPL, MST1R, SARNP, PZP, H2AC6, TPRA1, ATXN7, AXIN1, ZNF652, ZKSCAN3, DENND3, LHX3, BIN3, PGAP3, PAN2, NUP160, C20orf173, EBLN2, DAGLA, RNF43, FABP2, RCBTB1, H2AC16, ACTG1, TPPP3, ACP2, NSF, METAP1D, GPHB5, MRPS27, ZPBP2, PGBD1, CDK5R2, WNT10A, COL10A1, RPRD2, PCNX3, ZNF462, TRIM26, UBD, OR2B2, MOS, UBE2I, ANKFY1, MAPK8, GOLGA3, CHDH, CNBD2, H1-1, LRIT2, GNL1, GAL3ST4, OR12D3, PRKG2, SLC39A5, SLC17A2, ESYT1, DCBLD2, LAMA2, HRG, MCM7, ATXN3, CTRL, NTN4, CS, PSMB10, FCHSD1, HLA-G, TRIM38, QSOX2, DDRGK1, USP53, SFXN3, PPP6C, CILP2, LRIT1, CRHR1, SLC12A4, SPPL2A, PMEL, PAFAH1B2, PSD, ZNF571, PITX3, PPM1E, EFEMP1, H1-5, PCDHB6, MMP19, TRIM27, L3MBTL3, MPDU1, SOX7, IKZF3, CYP2D7, RNF123, TTN, MEI1, COL4A3, SACK1F, PCDHGC3, ANKLE2, C17orf58, KMT2B, YAF2, SLC4A11, ANHX, PHF11, CPNE1, BTN1A1, KCNA4, MPIG6B, AP5B1, RAPSN, RIMBP2, CR1, CUL5, RPGRIP1, TSPYL1, UTRN, TMTC4, GCKR, TRPM1, FRMPD2, PDE11A, PCDHAC2, SUSD5, ALPP, CENPT, TFAP2D, PTPN23, FAAP100, GLIS1, LOXL1, OR6C1, MYO5B, COL6A1, SCAP, MARVELD3, POLR1H, TECPR2, ABT1, CR1L, PCDHB16, NPLOC4, DNAJC13, RPS20, VARS2, IP6K2, TRPM3, BMP3, CCDC12, CAMKV, ARL11, RELL2, KIF3A, FNDC3B, SCAND3, ZNF770, H2BC13, TNRC6B, CNTROB, PINX1, FBXO7, ANAPC16, GATAD2A, PPHLN1, EXPH5, KPNA2, TSPAN10, ARMS2, TCF20, PARD6A, RPS6KB2, SH3YL1, CARMIL1, KAZALD1, GPD2, IL23A, JCAD, PCDHAC1, FAM168A, RGS3, MON1A, SLC2A4RG, ATP1B2, TOB2, CLCN7, TM6SF2, SHBG, STAT2, ZNF366, LRIG1, CHFR, HAPLN4, LIME1, TSPYL4, BAHD1, CHD3, PCDHB4, TNKS, H1-2, TCAP, GSDMB, AKAP6, CNDP2, H3C11, POLR2A, PLA2G15, PLEKHG4, PGAP6, CINP, IFT54, PCDHB9, SNTG2, TNFRSF6B, SLC39A8, ZKSCAN8, ZSCAN31, PCDHB11, H1-6, SMPD3, BTN2A1, FRK, ANKRD52, SLC45A4, BAIAP3, ERBB2, A2M, ARHGAP27, STAG3, TMEM72, CYP2D6, CCDC57, GXYLT1, VIPR2, CRYGN, IL17RB, CCAR2, SLC35G6, CA12, TSNAXIP1, PCLO, NLGN2, CCDC154, SCAI, CWC27, PCDHA10, MRPL28, TGFB2, PXK, GFOD2, KANSL1, CLU, KCTD19, CENPM, ZFP2, ZZEF1, LCAT, ZFP30, ASB1, VCL, TMEM161B, L3MBTL2, FASN, ST13, HMGN4, SPPL2C, ZNF3, LRFN5, CHRNG, SETD2, CFAP299

Column: EMS85881-supplement-Supplementary_Tables_1_26.xlsx-Table_S16-Transcription_Factor
Caption: We found associations for 438 discrete genomic regions (Figure 1, **Supplementary Table 1**)
Genes (36): FOXO4, SP3, MYOD1, ZBTB14, PITX2, GATA4, STAT5A, FOXJ2, IRF1, NKX3-1, RREB1, GATA1, MEIS1, MZF1, TCF4, CRX, EP300, MAF, HOXA4, ZNF384, UBP1, E4F1, IKZF1, SOX9, NR1I2, PAX4, POU2F1, FOXC1, MECOM, MYB, CEBPA, SREBF1, FOXI1, REPIN1, SPI1, MEF2A

Column: EMS85881-supplement-Supplementary_Tables_1_26.xlsx-Table_S17-Gene
Caption: We found associations for 438 discrete genomic regions (Figure 1, **Supplementary Table 1**)
Genes (1442): MADD, ATXN3, FBN3, PTPRCAP, NPBWR1, KCNAB3, LCORL, SEMA3A, IP6K2, RNF150, LIPG, CWC27, ETV3L, CINP, ZNF664, AGRP, IGSF10, PRICKLE1, RARB, MYBPC3, MOS, MCU, PKD1L1, ZSCAN23, LBH, ZSWIM6, SLC50A1, PAM, PSD, TSPYL1, TIGD2, DGKE, PRRX1, KBTBD8, OCA2, ZFYVE1, SIX6, NPM2, PXDN, H4C3, PHF19, TNFRSF6B, PA2G4, RAB8B, CARMIL2, SDC2, PSEN2, FST, OR2B2, CHRNA3, RGMA, ADAMTSL1, KCNJ5, CELF4, ERI1, LRRC36, FBXO11, GCLM, EPB41L4A, SLC3A1, ACAT1, NTN4, MOB2, SLC30A10, POLR1F, TBX2, ARL15, LIN37, STMN3, ACP2, NPC2, TRIM37, CYB5D2, PTPRF, THOC7, IRX5, ZNF281, NEDD4, LY86, CNPY4, AGR3, PRDM2, TMEM134, ZFHX3, CA14, PIK3R4, COL5A1, FADS2, MYOZ2, TFAP2B, ANKFY1, IGF1, PAN2, OR6C3, DNAJB12, LTA4H, L3MBTL3, FAM110C, PODXL2, XPO6, LAMA2, ASAP1, SEC23B, SLC16A3, CADM2, KSR2, LARGE2, CSRNP3, FADS1, ANGPT1, SHISA6, VWA5B1, ADAMTSL4, ZHX3, MYCN, GOLGA3, POLR1H, NICN1, ZNF652, TMEM161B, ZNF516, MST1R, RABEPK, RREB1, RPS26, NDUFB1, GALNT7, DLK1, SLC15A3, SLC14A2, PTPN5, H2AC4, MAS1L, FSCN2, PCDH7, PSORS1C1, FBN1, MRPS21, CELSR3, MTMR3, SLC17A3, GXYLT1, SLCO3A1, EEPD1, CACNA1I, TPPP3, TCF19, INKA1, PIAS4, SLC7A6OS, GLIS1, GUCY2D, KLHL18, CDK5R2, CALN1, PLA2R1, ACKR5, STK36, RAB5B, KLF9, MED1, ST8SIA1, PCDHB15, TMEM45A, SDR16C5, NCAPG2, PCDHB11, CPOX, FXYD2, TASOR, UBAP2, ZBTB32, SCAP, PLAG1, NCOA2, ZGPAT, H2BC15, MMP16, GRIK1, PPARA, METAP1D, ANXA8, NAGA, PZP, DPF3, MBLAC1, BEND4, DOK2, FHIT, OR6C6, ZBTB7B, ZNF354B, FKBP7, KRTCAP2, IKZF3, PCLO, TRAIP, KCNMA1, YIPF4, XRCC6, PRSS16, DCP1A, RIPOR1, PCNX3, ARIH2, PPM1B, ADGRL3, SETD2, GRIN2B, H2BC11, TMCO1, ABI3, H2BC12, TAFA4, MKLN1, ARFRP1, PTPRN2, PRPF3, ANXA3, LRRC4C, PCDHB6, ZNF76, MAP1LC3B, FAR2, ZNF462, PDLIM2, NTM, NIN, SLC6A1, OGFRL1, CD63, ZNF277, CPZ, KCNA6, HDAC3, POLR3H, NIT2, SLC35E4, PPM1A, XPO7, KNL1, ERBB2, KAZALD1, LRRC38, RAD51, BAIAP3, JPH3, CHRND, ASB3, FRMD8, C5, NPAT, UBE2G1, WBP2NL, BLK, UBA7, GDF5, H4C8, FAT3, TRIT1, PHF20, KIRREL1, GUF1, IL17RB, NR1H3, CBX5, PRPF40A, WWOX, MFSD2A, PPP1R3B, NUFIP1, DDX59, LRIT1, USP2, ALKAL1, EXOC6, LACTB, KAT5, TPM1, DCAF5, PBX1, ECM1, RERE, AKAP6, DSE, LATS2, PCDHB7, PPFIBP1, NECTIN2, CHRNB4, HDGF, ST13, AFF1, RBFOX1, TLX1, B4GALNT2, RTEL1, SLC25A45, TOB2, CABP2, PCDHB12, FNBP4, ARMS2, TEX14, TSNAXIP1, PPIP5K2, RNF43, MST1, IFT54, ZIC3, ZNF793, ADAMTS20, TOX2, GLRX5, C4BPA, LHX3, APOC3, HSF2BP, MICU1, DGKA, BPIFC, MYO1D, GLI3, NBEAL2, DIAPH1, ANKRD10, ZNF573, DYM, GOLGA8B, HSD11B2, OR6C65, NFAM1, B3GNT7, TIMELESS, ANKRD1, FRA10AC1, SPDEF, CD68, FXR2, DYNLRB2, MSI2, FBN2, MCHR2, SH3PXD2A, RTKN, AP4M1, ARHGAP32, CAV1, OTX2, PKD1L3, GAPVD1, ANKRD42, MEX3B, FRMPD2, MTHFD1L, TBL1X, H2AC16, FOXC1, BCOR, TCL1B, GJD2, ZNF607, EFNA3, ADGRG7, CSDC2, RBMS3, ZNF488, RP1L1, TKTL1, EFNA1, ASCC2, TRUB1, SLF2, VCL, TMEM102, METTL25B, RALY, EIPR1, PREPL, BAZ2B, POLG2, HTRA1, PCDHB3, NPIPB7, TRAM1, MN1, TYRP1, PGF, GSTP1, RELL2, GRB7, ANAPC16, NPPC, GDF2, RGS18, PGAP6, HMGN5, PRDM8, RBX1, SENP3, ACAA2, RAC3, GBF1, ACD, FASN, CILP2, BMPR1A, CCDC57, SPEM1, FBXL20, SCAI, ASPG, H2BC14, H4C2, TMED10, BTN3A3, ETS1, COX10, REV3L, TOX, LCAT, SYTL3, CA12, NFIA, CABP4, SLC16A1, VPS18, BTN3A1, EPHB2, SUSD5, TNFSF12-TNFSF13, GPD2, PCDH18, PPP1R13B, MTCH2, ZNRD2, PRPF6, PMEL, BTN2A2, CRYGN, OR6C4, EIF4E2, MED24, RPS15A, ARL6IP6, FCF1, MEI1, IQCF1, ABTB1, CCDC25, CAMK2N1, AXIN2, NFKB1, SUOX, PPP4R3B, RPS27L, VTI1A, EXT2, ARL16, FLT1, UBQLN1, CTNNB1, ZNF322, ALDH9A1, HS6ST3, C1GALT1, MAFF, FLI1, DCXR, CKAP4, ABHD6, GOLPH3L, NUP160, ZP4, CCDC137, MORF4L1, CNGB3, KCNQ5, TMEM184B, NEDD8-MDP1, ARHGAP18, H4C12, PNMT, EBPL, TAF6, MGLL, YPEL2, DUS1L, SLC24A2, ADD3, MAU2, KPNA3, TNFSF12, API5, ATP1B2, GATA4, KIF9, OR6C68, CHFR, SLC17A5, GNGT2, RAPSN, SLC4A4, SLC25A2, NFKBIL1, RBBP7, COL6A1, TRIM38, SLC15A1, TCP11L2, RRP1B, CLSTN3, BEGAIN, XKR6, SLC8A1, BARX2, SIK3, RDH16, THSD7A, DZANK1, PBX2, KPNA2, PKD2L1, MYCL, SMAD6, GC, CREBZF, VSX1, OR6C76, PCBP3, NOD1, DAGLA, PHLPP2, SMG1, LYN, MAP3K1, SLC39A8, TCF7L2, KLF15, PAX6, GPR19, TMC1, KBTBD3, ZNF839, ANO8, PAX2, APOLD1, ANKRD9, WDR86, SLC25A17, PHF5A, CHRNG, NFIX, ELOVL7, BANK1, PI15, APH1B, ZPBP2, DDIT4, RORA, KIF21B, TECPR2, NT5DC1, RPS20, CEP250, HHIP, C1QTNF4, H4C11, SLC17A4, RBM25, NFE2L2, MRPL28, GPHB5, BAHD1, SNRPC, PTPN23, SCGN, TP53AIP1, ZNF268, THBS4, NLGN2, GLOD5, SLC16A10, ATP13A1, XPNPEP3, EXD2, SLC45A4, TCL1A, VPS45, TRAF3IP2, ATN1, ZEB2, LPAR2, BMP2, TNKS, TRPM3, PRSS3, PGBD1, CYP2D6, SPTBN1, ATM, IP6K1, GRM3, BAHCC1, MON1A, H2BC13, SPON1, PSENEN, EML6, UBE2R2, BARHL2, ZKSCAN4, GPR25, BCL11A, FGF11, MSRA, GPR152, LYL1, UTRN, PACSIN1, PLCG1, PDE6C, RBMS1, KCNA4, CMC1, PFKFB4, LRIT2, PLEKHO1, RNASEH2C, POM121L2, MMP2, EFEMP1, CELF1, ZNF391, PLA2G12B, ITGA7, ARHGEF17, GCC1, ZBTB4, SIX2, ARHGAP27, RBP5, EPO, MAMLD1, FLAD1, NUDT3, ESRP2, BLOC1S2, IL23A, TOP1, PHB1, ZIC2, DDRGK1, PDHB, TSPYL4, SNU13, ANTXR2, SAV1, PDE3A, OTUD4, RCN1, STAT2, RDH10, ARL11, GMPR2, DCDC1, PIK3CA, STK35, TOR1AIP1, SFXN3, SLC6A13, GDF11, TRIM8, TSC22D4, RNF26, CCDC88A, H2BC5, ATXN7, ZDHHC1, NPLOC4, ZNF605, MFHAS1, PRMT6, LNP1, GJC3, STAG3, HIVEP3, AKAP13, TFAP2A, AKAP12, MBD5, POLR3F, MUC22, HCN1, GABRB3, ACTR1A, MCM2, PILRA, NEUROD2, IFRD1, ZBTB2, OR9K2, ESYT1, TSC22D2, PRDM13, H2AC6, ITPR2, H2AC12, IL4, ITPA, APOE, PTPRC, ALDH1A1, PLA2G6, ACO2, TGFBR1, SIDT2, LRRC23, CCDC89, EBF1, TOR1AIP2, OTUD7B, SLC9A5, OPCML, BTN3A2, SERPINE3, CPNE1, ATP6V0D1, NDUFA13, H2AC17, AP1G1, GPR37, SCN2A, MCM7, NSF, DYNC2I1, KLHDC8A, NFATC3, RELT, TENT5A, DRD1, SLC39A13, STAU2, SLC38A6, ZFP30, KLF17, SKA2, PSEN1, CDH2, TAF7, BMP2K, SDR9C7, PRMT7, DCAF4, POT1, ORMDL3, ZSCAN21, UPK1A, GHITM, TCAP, PRL, PXK, GPX6, LHX4, CAMSAP2, PCDHB9, SYT14, GRIA4, H4C7, SLC17A2, POU6F2, VRTN, FEN1, HSF5, CENPT, SIX4, CARMIL1, SOX7, LRIG1, HAL, ZBTB38, OSBPL6, PCDHGA1, NCAN, RIMS1, GCKR, BSN, UNKL, GMDS, H1-6, CRIPTO, MARVELD3, OR6C70, UBD, TSPAN10, PRSS35, CCDC12, H2BC3, L3MBTL4, FXN, CHMP4B, HRG, CD47, CTDSP2, LOXL1, H2AC14, SLC22A23, SLC25A12, GPC6, H4C13, CNTNAP5, DNAH9, SSBP3, ANKRD52, SLC6A9, SNX17, CARD10, PPP4R2, METTL15, GTF3C6, ARL3, HNRNPD, CUL5, KIF14, ABCG8, OSBP2, SGSM3, FGF5, PHF11, PCDH9, DCTN1, TLL1, GDPD1, SNTB1, MAPK8, PCDHB16, MFRP, GK2, H3C10, POGLUT3, SYTL2, SRGAP2, SIX3, ZSCAN12, SH3YL1, AMDHD1, CDHR4, TREH, SNRPF, SHBG, ACAD11, DDX5, AP3M1, H1-5, SACK1F, PYM1, AGBL2, NKAPL, KLRG1, DDX3X, ANK3, EPB41L1, STARD3, PHACTR3, FAM168A, CHRNB1, KCTD6, H1-4, WDR25, RPS6KB2, ABI3BP, MLH3, BMP4, SCARA3, CR1L, CAP1, ADAMTS9, NDUFS3, TFG, LRRC2, MAP1B, TRPM1, PDE11A, GPC2, ZNF891, ZC3H7B, TAFA3, OR6C74, FAM13A, QRICH1, ERBB3, EDC4, TMEM119, ZZEF1, PCDHB2, ERLIN1, ITPKB, PROX1, PLXNA2, RPS6KC1, CDRT15, DUS2, CYP2D7, ERG, GIN1, EFHD1, PITPNM1, KDM4A, TFAP2C, APOC1, RORB, HDGFL1, USP53, LIN52, KCTD19, CD46, SZT2, LRRC45, CA8, ZNF10, PDE5A, RAB18, MUCL3, SESTD1, BICC1, DPEP2, DAG1, PLXNA4, ST18, MGAT5B, EED, PSKH1, DSCAML1, VIPR2, SUPT4H1, EXPH5, DYNC1I1, ST3GAL3, A2ML1, SPSB2, SLC68A1, MPPED2, GNB3, CLYBL, ZNF621, TKT, ZCWPW1, ATP10A, TSPOAP1, SEMA4D, PGAP3, THRB, TMEM18, CHCHD7, NFKB2, RPUSD2, HSPA5, DNAJC14, CABP5, NOG, MXI1, HMGN4, DOCK9, PPP6C, PHF1, HFE, CFAP36, CDHR1, TCF20, GRAMD1B, ZNF184, RASSF2, SGK1, PLCH2, DOCK4, TTN, RHOA, COBL, WNT3, NUTF2, RANBP10, DDX28, MAP3K11, SLC4A5, CAMKV, CNTROB, AXIN1, DOCK3, MTX3, COQ10A, FSHB, DIS3L2, FDFT1, RGS3, TNRC6C, OR2B6, ZNF608, ZCRB1, SPAG4, ALPP, COL4A3, PLEKHA3, KCTD16, PEX14, HAT1, CCDC9, ASB1, CHADL, LTBP2, GNPDA2, GSDMA, ACVR2A, APH1A, ATP2C1, TEF, PTPRR, GSDMB, ALPG, ACADS, NR5A2, HAPLN4, ZFP2, CCDC38, ALKAL2, CS, LIME1, GMIP, SLC4A11, PCDHB8, FAM180B, EVC, DYNC1I2, PNPT1, PRSS55, DLG2, CLDN23, RB1CC1, ZNF3, TTC8, OR2AE1, PPP1R1B, TJP2, ZIC1, UBE2I, ZKSCAN3, ELOVL3, ADK, VSX2, DNAJC13, PCDHB5, CTNNA2, MEF2C, ZNF454, ZNF366, NYAP1, MRPS27, DPEP3, GLIS3, PBX3, PRKG2, SPDYE3, NUP37, CNPY2, MAPT, SETDB2, MRPL12, GMEB2, PSMC3, ZMAT4, CDC42BPB, NDUFA6, H1-2, ZDHHC9, ACP1, ZNF540, TPRA1, H3C8, PHF21A, MAD2L1, R3HDM2, PTPN6, PSME4, RIMBP2, LRRN1, CPSF2, SNTG2, CUEDC2, A2M, MCTP2, CCDC66, PCDHB4, MPDU1, SLC17A1, NFS1, H3C3, ZNF770, ARID2, TDRD9, RPS6KA3, CACNA1D, ENTPD5, ELSPBP1, MTMR9, ST3GAL4, IGFLR1, BOD1, PMM1, SMARCC2, ROBO1, CTSB, ACTC1, LRIG2, RBM45, PBX4, ARL6IP1, EEF1E1, ADAMTS7, TRIP11, GRM6, RXRA, FABP2, MTMR4, GSG1L, NUAK2, XPNPEP1, COPZ1, P2RY6, PCDHB1, PPHLN1, CRTAP, PARD6A, ANKS1A, MRTFA, ABT1, ATP2A3, POMP, RFXANK, ACYP2, TSC22D1, TGFB2, ANKLE2, COQ5, KIF3A, ME3, CCDC154, POLR2A, H1-1, EIF2S2, USP5, CDK12, CORO1B, LRPPRC, CREB1, SMNDC1, PHRF1, CHST1, BCAS3, AUTS2, HS3ST3B1, PHETA2, SUGP1, BIN3, PLEKHA1, MAD1L1, C6, TFAM, CYP26C1, RBM6, LRRC3C, FERD3L, PEX5, KATNAL1, SLC7A3, BIRC6, TNXB, CTCF, ENSA, STAC2, FRK, ESRRG, USP50, TRAF1, RASGEF1B, GRIN2A, FOXP1, FEV, ERC2, ZMAT3, PDK4, MCHR1, CCDC90B, COL6A2, PCCA, PLEKHG4, FNDC3B, VEGFA, ZMAT2, EZR, CLU, ABCA4, ULK4, LRP1, IKZF4, CHDH, APBA1, OR6C1, TARS2, CHD7, NTRK2, PHLDB1, MRPL24, EIF1B, ZAN, PDE6G, SLC12A4, CTNND2, CERS4, RUNX1, TFAP2D, PTH1R, SMPD3, ZNF101, PKHD1, ITGA4, ZNF14, SLC39A5, SPI1, TRIM40, CREB3L2, TMEM72, TSPAN8, PTBP1, SMOC1, C1S, WNT10A, TPI1, IGF1R, RGR, CCNC, SLC10A6, CTBP2, MAGI2, GAL3ST4, CLCN7, YAF2, KCNH6, EMB, DCN, CDK2, TMEM229B, PALM2AKAP2, PAFAH1B2, COQ8A, RPP14, DENND5B, PSMB10, USP4, ZSCAN16, VAV3, FGF10, ST3GAL6, LRFN5, CD14, CHST14, ECEL1, PKN2, RASA2, NEBL, TSSK6, THY1, AZGP1, PMFBP1, CD55, TNRC6B, MCL1, H4C1, DENND3, MAF, BTN2A1, NACA2, TBC1D23, TAGLN, CSMD1, NFYC, SLC2A4RG, PLXNA1, CDKN3, OR6C75, MAGI1, NEUROD4, DLL4, PPARGC1A, MICB, PITX3, TPSD1, FCHSD1, TMT1B, H3C12, COL8A1, BICRA, CAV2, DEFB135, PTPRJ, EP300, SCAND1, FAM167A, ALPI, CLVS2, AIP, PCDHA1, NRIP1, ZNF142, SIX1, NR1D2, PPM1E, ERGIC3, EGR3, SCAF11, CR1, ANP32E, SRA1, LCTL, FTCD, WNT7B, ARHGEF3, IGSF11, ZKSCAN1, GFOD2, SEMA3F, HLA-DQA1, DEFB136, RAD51B, CTRL, SYT6, MNAT1, BHLHE23, OR6C2, ROMO1, ACSM4, FAM124A, DEFB134, RANGAP1, YJEFN3, ADCY5, RRAS2, DSCAM, DCAF12, SPACA3, SNAP91, TIGD1, SLC38A1, STAT6, SETBP1, TCF4, CR2, ARHGAP22, BPTF, PHOSPHO1, ATP6V1E2, KLF12, HGS, DCBLD2, DIPK1A, CD34, CXCR5, PDXK, H3C11, TSHZ3, ZCCHC14, CCND1, TDRD7, BLOC1S1, EMP1, HLA-DRB5, RPRD2, MAPK8IP1, SCRG1, FBXO7, RNLS, CDKAL1, TMTC4, SLC7A6, OIT3, GATAD2A, TOMM70, LTBP3, ALDH6A1, BTN1A1, HNRNPA3, L3MBTL2, QKI, IGSF22, BMP3, PLPP2, RCBTB1, H3C2, ACTG1, ANKRD28, ESYT2, RNF123, NKX2-2, CDKN1B, RPGRIP1, H3C1, QSOX2, DDB2, RBM5, SYN3, SETMAR, PHB2, PICALM, CYP26A1, PLA2G15, CXXC5, ETNK1, RASGRF1, NAA11, ZNF165, LBX1, DDX6, CHD3, SCYL1, PTCD2, TOMM40, TMEM98, NALCN, DLC1, NFATC1, PCSK7, ZNF140, SOX18, FAM76B, YIPF5, TRIM4, CAMKMT, EPAS1, SUFU, CNDP2, RBM39, TTC17, MYO5B, MMP19
